Source: Rummagene, which extracts columns of genes from supplementary tables. Genes are given as human symbols even where the study used another organism, and not in the table's order.

Genes (8): HLA-C, IL13, SMARCA4, TNFAIP3, IL12B, TNIP1, TSC1, IL23R
Column: nihms83342.nxml--Unnamed_13

Paper: PMC2745122
